Source: Rummagene, which extracts columns of genes from supplementary tables. Genes are given as human symbols even where the study used another organism, and not in the table's order.

Genes (7): ECHS1, ACAT1, AIFM1, CS, ECI1, PFKM, ETFB
Column: JCMM-20-794.nxml--Protein
Caption: (SSM) and interfibrillar (IFM) mitochondrial extracts were purified from Cx43 WT mice hearts and **1**  Eluted samples from three independent Cx43 immunoprecipitation experiments were analysed and the most regular results were selected from a total of 80 candidates. Gene, UniProt code and complete name are shown, and the biological processes known indicatedCx43ECI1PFKMNDUS6ECHS1ACAT1CSETFBAIF

Paper: PMC4831365
